Paper: PMC12120113
Source: Rummagene, which extracts columns of genes from supplementary tables. Genes are given as human symbols even where the study used another organism, and not in the table's order.

Column: 41419_2025_7746_MOESM8_ESM.xlsx-Sheet_1-Gene
Genes (689): AACS, AARS1, AATF, ABCB7, ABCC8, ABCC9, ABCF1, ACBD3, ACIN1, ACLY, ACP2, ACSL5, ADAR, ADD3, ADGRV1, AFP, AGO1, AGO2, AGO3, AGO4, AKAP8, ALDH1L2, ALDOC, ALG6, ALG8, AMFR, AMPD2, ANAPC1, ANAPC4, ANAPC5, ANK2, ANKRD28, AP2B1, APBB1, APCS, ARHGEF2, ARIH1, ARL6IP5, ASCC2, ASH2L, ASMTL, ASPSCR1, ATG7, ATP10A, ATP6V0A2, ATP8A1, BAG4, BANP, BOP1, BPIFA3, BRAP, BTN2A1, BTN2A2, BUB1B, BUB3, C3, C4A, C4B, C5, CAD, CADM1, CAND2, CARS1, CASP9, CCDC86, CCNK, CCNT1, CD2AP, CD47, CDC16, CDC23, CDC27, CDC45, CDC7, CDKN2AIP, CDT1, CENPB, CEP78, CFAP100, CFAP36, CFD, CHAF1B, CHRAC1, CHST9, CHTF18, CHUK, CIP2A, CKAP2, CKAP5, CKMT1A, CLASP2, CNNM3, COASY, COG2, COG7, COP1, COPG1, CPS1, CRNKL1, CST6, CTDSPL2, CTNND1, CTSV, CUL2, CUL4A, DAGLB, DDX10, DDX27, DDX31, DDX51, DDX54, DDX56, DENND6A, DHX33, DLG1, DLG4, DLST, DMAP1, DMD, DMKN, DNAAF5, DNAJC1, DNAJC10, DNAJC11, DSG2, DTNA, DTNB, DYNC1H1, DYRK1A, DYRK1B, DYRK2, ECD, EEF1B2, EEF1D, EEFSEC, EFR3A, EIF3A, EIF3B, EIF4G1, EIF4G2, ELAC2, ELP3, ENO3, ERCC2, ERCC3, ERF, ESS2, EXD2, EXOC6, EXOSC10, EYA3, F2, FAF1, FAM124A, FAM91A1, FANCG, FASTKD1, FIGNL1, FLCN, FOXK1, FOXK2, FPGT, GALNT1, GART, GEMIN4, GFM1, GGA1, GGA2, GGA3, GIT1, GIT2, GLE1, GLMN, GNE, GPAA1, GPHN, GPHRB, GPSM1, GTPBP2, HBS1L, HERC2, HK1, HK2, HMBOX1, HNF1A, HNF1B, HOOK2, HP, HPR, HPS6, HPX, HRG, HSPA4L, HSPH1, HTR1A, HUWE1, IFFO1, IFFO2, IGSF8, INTS10, INTS7, INTS9, IPO4, IPO8, IRAK1, IRF2BP2, ISYNA1, KAT14, KAT2A, KATNAL2, KEAP1, KIAA2013, KIF22, KIF27, KIF7, KLC4, KLF8, KLHL11, KLHL13, KLHL9, KPNA4, KRT18, KRT31, KRT33B, KRT81, KRT83, KRT85, KRT86, LARP4, LARP7, LARS1, LARS2, LAS1L, LIG3, LIMA1, LIMD1, LINS1, LONP2, LRCH1, LRRC41, LRRC8A, LRRC8C, LTV1, LZTS2, LZTS3, MAGI1, MAGI2, MAP4K4, MAP4K5, MAPKAPK5, MAST1, MAST2, MAST3, MAST4, MASTL, MAU2, MCMBP, MED15, MED17, METTL16, MEX3A, MEX3B, MEX3C, MEX3D, MIER1, MINK1, MITF, MMS19, MPP2, MPP7, MSH6, MSN, MSTO1, MTA1, MTA3, MTCL2, MTF2, MTHFD1L, MTO1, MVK, MYBBP1A, MYH16, MYO1D, NAA15, NAA16, NACA, NAE1, NBN, NCAPD2, NCAPG, NCAPH, NCDN, NCKIPSD, NDC1, NDC80, NECTIN2, NF2, NFKBIL1, NGLY1, NMT2, NOL10, NOL11, NOL9, NOLC1, NOP2, NOP53, NOP9, NPLOC4, NSUN2, NUMB, NUMBL, ORC2, ORC3, OSBPL7, OTUB2, P4HA1, PALS2, PAPOLA, PAPOLB, PAPOLG, PAPSS1, PARN, PARP2, PATL1, PCK1, PDCD6IP, PES1, PIKFYVE, PIP5K1A, PLA2G4E, PLAA, PLOD2, PNKP, PNPT1, POLQ, POLR3C, POLR3E, POMGNT2, PPAN, PPARD, PPFIA1, PPP1R13B, PPP2R1B, PPP2R5C, PPP2R5D, PPP4R3A, PPP4R3B, PPP6R3, PRKAA2, PRKCI, PRKCQ, PRPF6, PRRC2A, PRRC2C, PSIP1, PTPN11, PTPN14, PTPN21, PUM3, PUS7, PVR, QSOX2, RACGAP1, RADX, RANBP2, RARS2, RBBP5, RBM15, RBM28, RCOR1, RECQL, RELA, RETSAT, RFT1, RGPD3, RGPD4, RGPD5, RGPD8, RINT1, RIOK1, RIPK1, RNGTT, RPH3AL, RPL34, RPS5, RPS6KA2, RPS6KA4, RPS6KA5, RSBN1L, RUFY1, RUFY2, SACK1D, SACS, SARM1, SCAMP3, SCARB2, SCGB1D2, SCLT1, SCML2, SCYL1, SEC23A, SEC23B, SEC24D, SEC63, SEMA4C, SERPINA1, SESTD1, SETD3, SF3B3, SH3PXD2B, SLC20A1, SLC38A2, SLC4A2, SLC4A3, SLC5A6, SLU7, SMARCA1, SMARCA5, SMC2, SMTNL2, SP2, SPTBN2, SRPK1, SRPK2, SRPK3, SRRM2, SRRT, SRSF7, SSB, STAT3, STK39, STRN4, SUMO1, SUPT20H, SUPT7L, SUZ12, SYVN1, TAF5L, TAF6L, TARS3, TASOR, TBCE, TCAF1, TEAD1, TEAD2, TEAD3, TEAD4, TECR, TELO2, TERF2, TEX10, TFE3, TFEB, TFIP11, TLK1, TLK2, TMEM201, TMEM245, TMTC3, TMX3, TNIK, TNKS, TNPO2, TNPO3, TOP1, TOP1MT, TOP2A, TOP2B, TOR1AIP2, TP53BP2, TPX2, TRIM26, TRIM28, TRIP4, TRMT1, TRMT1L, TRMT6, TRPS1, TSPAN31, TSPYL1, TSSK4, TTC7B, TTK, TTN, TUBA4B, TUBGCP2, TUBGCP4, TXLNG, UBE3C, UBR4, UBTF, UBXN7, UHRF1, UNC45A, USP7, UTP18, UTP3, UTP4, UTP6, VARS1, VCP, VCPIP1, VPS16, VPS33A, VPS33B, VPS35, VPS45, VPS52, VPS53, WDR1, WDR36, WDR43, WDR46, WDR48, WDR6, WDR70, WDR75, WDR91, WRNIP1, WWC1, XAB2, XPO7, XPOT, XPR1, YAP1, YIPF5, YWHAE, ZBTB1, ZBTB2, ZC3H11A, ZC3H7A, ZC3HAV1, ZER1, ZFP14, ZFP2, ZFP28, ZFP3, ZFP62, ZIM3, ZNF100, ZNF107, ZNF117, ZNF135, ZNF138, ZNF141, ZNF160, ZNF175, ZNF18, ZNF181, ZNF184, ZNF189, ZNF195, ZNF197, ZNF207, ZNF208, ZNF22, ZNF233, ZNF235, ZNF236, ZNF253, ZNF254, ZNF257, ZNF266, ZNF267, ZNF273, ZNF28, ZNF284, ZNF287, ZNF300, ZNF311, ZNF319, ZNF320, ZNF331, ZNF34, ZNF347, ZNF354C, ZNF394, ZNF397, ZNF415, ZNF420, ZNF429, ZNF43, ZNF430, ZNF431, ZNF449, ZNF45, ZNF454, ZNF468, ZNF471, ZNF479, ZNF480, ZNF483, ZNF484, ZNF486, ZNF492, ZNF493, ZNF501, ZNF502, ZNF506, ZNF519, ZNF528, ZNF529, ZNF534, ZNF536, ZNF540, ZNF546, ZNF554, ZNF557, ZNF560, ZNF568, ZNF570, ZNF571, ZNF595, ZNF597, ZNF600, ZNF606, ZNF611, ZNF615, ZNF616, ZNF624, ZNF626, ZNF627, ZNF629, ZNF639, ZNF660, ZNF665, ZNF674, ZNF675, ZNF676, ZNF677, ZNF678, ZNF680, ZNF681, ZNF682, ZNF691, ZNF695, ZNF7, ZNF701, ZNF708, ZNF709, ZNF713, ZNF714, ZNF716, ZNF718, ZNF721, ZNF722, ZNF723, ZNF724, ZNF726, ZNF727, ZNF728, ZNF730, ZNF732, ZNF735, ZNF736, ZNF737, ZNF74, ZNF749, ZNF75D, ZNF761, ZNF765, ZNF766, ZNF768, ZNF782, ZNF79, ZNF791, ZNF808, ZNF816, ZNF83, ZNF836, ZNF841, ZNF845, ZNF85, ZNF860, ZNF879, ZNF880, ZNF888, ZNF90, ZNF91, ZNF92, ZNF93, ZNF98, ZNHIT6, ZSCAN12, ZSCAN2, ZSCAN20, ZSCAN22, ZSCAN29, ZYG11B
